Source: Rummagene, which extracts columns of genes from supplementary tables. Genes are given as human symbols even where the study used another organism, and not in the table's order.

Genes (6): MMP9 PTGS2 TNF IL1B JUN MAPK3
Column: KBIE_12_2006966.nxml--Protein
Caption: target proteins to luteolin was shown by comparison with the target protein’s reported ligands (**Table 3**)IL1Bπ-sigma interactionhydrogen bonding interactionJUNMAPK3MMP9PTGS2π-π ring stacking effectamide-π stacking effectTNF

Paper: PMC8810201
